Gene lists read by software from the paper's tables and supplementary files (Rummagene). Names were converted to human gene symbols, whatever the organism studied; row order is not kept.

Genes (23): IL17A B3GAT1 IL7R CCR7 CD38 PTPRC CEACAM8 CD4 CD69 CD8A IL10 CD19 NCAM1 IL3RA LAMP1 CD33 DNA2 CD40 CD40LG CD14 CR2 IL2 CD27
Column: vlaf006.nxml-Table_1-Specificity

Paper: PMC11884800
